Source: Rummagene, which extracts columns of genes from supplementary tables. Genes are given as human symbols even where the study used another organism, and not in the table's order.

Genes (14): ADGRF5, DIAPH2, HMOX1, GPX8, ATP8B1, COL12A1, FBXO32, NID2, PLCB1, PDE7B, ALDH1A1, LPXN, UACA, EMCN
Column: 41598_2018_Article_37937.nxml--Gene_symbol
Caption: 0.05 and FC ≥ ±1.5 selection criteria, 15 genes remained significant (12 were up-regulated, **3**)  List of most differentially expressed genes between 800 µM MGO + Carnosine and 800 µM MGO (p < 0.05, fold change ≥ ±1.5)800 µM MGO + CN × 800 µM MGO: Up-regulatedFBXO32ALDH1A1PLCB1GPX8COL12A1DIAPH2PDE7BATP8B1UACANID2ADGRF5EMCN800 µM MGO + CN × 800 µM MGO: Down-regulatedHO-1LPXNAADACP1

Paper: PMC6362029
